Gene lists read by software from the paper's tables and supplementary files (Rummagene). Names were converted to human gene symbols, whatever the organism studied; row order is not kept.

Genes (609): PIK3R1, PPIF, SHH, FIGNL1, GSDMB, BCL2L2, STX4, HRK, ZDHHC3, SYVN1, VDAC2, SFRP2, DBH, FSTL1, ARMC10, YWHAE, RHOT1, MFF, CHMP1A, DAPK3, RRP8, WWOX, CIB1, ATP2A1, CHMP4C, BAX, TLR4, PELI3, IRF1, TP53, MAGEA3, MSH2, VNN1, IL4, USP28, PEA15, E2F2, CASP3, VDAC1, CAPN2, HIP1, PTTG1IP, CUL2, PAK5, POU4F2, CTNNA1, SCN2A, LRRK2, PIAS4, GATA1, RNF186, ATM, NFS1, NBN, STK24, ARL6IP5, NOL3, COL2A1, YBX3, TNFAIP3, SCRT2, DIDO1, CAPN1, BRCA2, HERPUD1, NONO, S100A8, SLC35F6, HMGB2, MMP9, HTRA2, NLRP6, CX3CL1, IL6R, FTL, HTT, USP47, EP300, MEFV, HSPB1, MAZ, KRT8, DAPK2, DCC, FGFR1, MAPK8, GSK3A, EPHA2, DDIT4, YWHAG, SERPINE1, CHMP2A, DAPK1, CD74, MCL1, MKNK2, PSEN1, PTGIS, BOK, BCL2L12, RB1CC1, PJVK, MLH1, XBP1, CAMK2B, ASAH2, ITGA6, SFRP1, FAS, IFNB1, VPS4A, STRADB, YWHAZ, NOS3, BCL2L11, SPATA2, IFNGR1, BLOC1S2, PLAGL2, CRIP1, SH3RF1, IKBKE, CLU, STAT1, IFNG, ABL1, SCAF11, PARP2, BCL2L10, PSME3, FZD9, BAK1, POU4F1, FBH1, CCK, PHIP, ERBB3, CD27, ACKR3, PLSCR3, RPL11, PTPMT1, CSNK2A1, NDUFS3, YWHAQ, FTH1, BTK, ELANE, BNIP3L, NOC2L, ZNF385A, HMGB1, EIF2AK2, LY96, CDIP1, IFNAR1, CHAC1, UBE2K, DNAJA1, CDKN1A, LTBR, CUL5, CASP8, SNAI2, PTPN2, COA8, NFE2L2, PRKN, MLKL, FYN, TP63, CEBPB, FGG, MADD, NLE1, P2RX7, NLRP1, PPP2R1B, CHMP4B, APPL1, HIP1R, IL18, BMF, ZSWIM2, AKT1, FASTK, YWHAH, RNF34, CRH, PGAM5, STYXL1, FASLG, GGCT, PDCD10, PF4, CD70, PRELID1, CHMP7, BIRC2, ZBP1, PPM1F, SIAH1, ATF4, SRC, FEM1B, CASP8AP2, BMPR1B, NLRP7, EYA2, PTPRC, STK25, ACVR1, ING5, PLA2G4A, CHMP4A, NCK2, SQSTM1, UBB, IFNGR2, RPS3, BCLAF1, SHISA5, DEPTOR, RIPK3, SELENOK, ITM2C, PPP1R13B, RTL10, EYA1, SGPL1, BCL10, IL6, JAK3, SMPD1, PPARD, RACK1, IFI6, SOD1, GPX1, HYAL2, DDX47, APAF1, PDCD6, PDX1, CHMP3, CDKN2D, SFPQ, ZC3HC1, TAF9, ERN2, IFI27L1, HMOX1, ATP5IF1, CHMP5, PPID, G0S2, HIC1, MIF, DEDD2, BAG5, CUL3, CASP1, GSDMC, PLEKHF1, NKX3-1, PTEN, SCG2, CD14, CTTN, IL1A, TICAM1, PRKCD, FAM162A, STAT4, AGTR2, CD24, CD5, AVP, NFATC4, ERCC6, RET, P2RX4, YAP1, CDK1, GZMB, BAG3, SIAH2, FGFR3, HNRNPK, SP100, WDR35, E2F1, DDIT3, EYA4, JUN, SERINC3, RNF31, TRAF2, NACC2, XIAP, WNT4, STK3, HGF, PPP1CA, ARRB2, PINK1, IFI27, AGT, GNAI3, RAF1, BDNF, FHIT, BCL2A1, RNF183, AEN, KITLG, SNAI1, RPS27L, CUL4A, CYCS, STAT2, INCA1, CASP4, BRCA1, GHITM, HDAC1, FAF1, TIRAP, LCK, NME5, STK4, HIF1A, ACAA2, INHBB, SIRT1, PML, CD3E, DNM1L, STAT5A, BAG6, NOX1, GCLM, MUC1, BAD, GSKIP, BCL2, ERN1, UBQLN1, SRPX, JAK1, MELK, EIF2AK3, NMT1, NDUFA13, IL1B, CTSC, USP21, AR, CASP5, TNFSF10, FIS1, BCL2L1, TLR3, FBXW7, BIRC6, RIPK1, GSDMA, PAWR, CHCHD10, INHBA, OPA1, BID, CSF2, CAAP1, SEPTIN4, SST, ITGAM, DIABLO, HRAS, KDM1A, DNAJC10, PHLDA3, EDA2R, PARP1, KRT18, NOG, CX3CR1, POLB, SMAD3, PRKDC, PDK1, NGF, RPL26, PDCD5, CIDEB, CASP2, JMY, GPER1, GLUD2, BRSK2, GLUD1, NGFR, IRF9, IFI16, DPF2, PLAUR, CHMP2B, SNW1, GRINA, LGALS3, FGB, VDAC3, TRPM7, BIK, BNIP3, SELENOS, MLLT11, CAV1, PYCARD, DAP, MAPK8IP1, TNFRSF10A, ZNF622, PIH1D1, EYA3, RBCK1, S100A9, RTKN2, ITPRIP, FAIM, IRF2, CD38, PSMD10, CFLAR, IL20RA, ADORA1, DYRK2, NOD1, TERT, SOD2, FGF10, PERP, PRKRA, NLRC4, ICAM1, CYP1B1, ENO1, DDIAS, RHOT2, JAK2, RB1, BMP5, SKIL, MAPK7, PDIA3, PRDX2, IL19, BMP4, NANOS3, FGA, SFN, CSNK2A2, AATF, BCL3, PMAIP1, ANXA6, PRODH, SGPP1, CREB3, PTPN1, PPIA, CASP12, IL12A, NCK1, IL2, ELL3, CASP9, BDKRB2, CCAR2, SORT1, ITPR1, IVNS1ABP, CYLD, STAT3, BCL2L14, STAT5B, MYBBP1A, HSP90AA1, ARHGEF2, MSH6, GABARAP, GFRAL, SSTR3, PCGF2, ZNF205, MAEL, CREB3L1, HSPA1A, PAK2, HIPK1, GSDMD, INS, SLC25A5, RELA, NR4A2, RPS7, CASP10, SGMS1, CD44, EPO, NHERF1, MAP2K5, DDX3X, FAIM2, MAP3K5, CXCL12, SENP1, CTH, BECN1, ZNF385B, GNAI2, HYOU1, PTH, YWHAB, BIRC3, NLRP3, RFFL, IL33, TYK2, IFNAR2, NOD2, TNFRSF1A, GSDME, MSX1, FNIP2, MAPK9, SIVA1, DDX5, MOAP1, PARK7, ATP2A3, P4HB, CD28, IGF1, IFI27L2, RPS6KB1, ITGAV, SHARPIN, ERP29, ERO1A, AIM2, LGALS12, TCF7L2, PPP1R15A, HIPK2, FXN, PPP3R1, UACA, UNC5B, BCAP31, GATA4, DAPL1, AIFM1, PRKCA, NLRP2, HSPA1B, ING2, CUL1, NUPR1, PRKACA, PDPK1, PLCG1, TRADD, QARS1, STK11, TRAF5, ALOX15, GDNF, NINJ1, RNF41, MUL1, GSTP1, CRADD, MARCHF7, PDK2, TAF9B, TNF, DAP3, BBC3, STAT6, GSK3B, DAB2IP, PPP3CC, URI1, CYBB, PIDD1, IL7, ATF3, CASP6, HINT1, GPX4, FADD, DEDD, CHMP6, DELE1, MNT, CHEK2, DAXX, MDM2
Column: Table_1.xlsx-panoptosisGeneForSupp-Table_S1_Panoptosis_gens_sets

Genes (449): TCF7L2, NOX1, AVP, EPO, RNF41, TNF, MAPK9, RHOT1, USP21, NLRP7, PLEKHF1, ATM, EPHA2, LY96, LCK, IL1B, SHISA5, DDIAS, YAP1, PPIF, BOK, AKT1, BDKRB2, RET, ING2, CAV1, BMF, IKBKE, SNAI2, CASP3, PINK1, DAPK3, DNM1L, SHH, RIPK1, PARP1, PDCD10, NLRP2, PDCD6, IL6R, ELL3, MIF, FYN, FAS, RB1, CUL4A, NFATC4, BCL2L1, HIF1A, AR, GNAI3, IFI16, ITGAM, SCG2, NME5, HINT1, GNAI2, NINJ1, SOD2, BAG5, BAX, DAP, FGFR3, PPP2R1B, TP63, FIGNL1, NLE1, MSH2, IFNAR1, IL7, FBXW7, PRKCA, NFE2L2, BMPR1B, CD24, DAXX, ERP29, TLR3, RBCK1, RFFL, CXCL12, DAPK2, ZBP1, MSH6, BCL2L14, PTEN, USP47, FTL, PHLDA3, CLU, CD44, SORT1, PRDX2, ATP5IF1, STAT5A, PPARD, ARMC10, ARHGEF2, JAK2, JAK3, DEDD, BAK1, SENP1, TNFRSF1A, NOD2, PPM1F, STX4, DDIT4, GCLM, SOD1, HIPK1, VDAC1, PRKCD, BBC3, DAP3, DDX5, NLRP6, EIF2AK3, CASP8, GFRAL, FNIP2, CREB3, POLB, DYRK2, CD74, STK3, SRPX, STAT6, NDUFA13, TRPM7, JAK1, NUPR1, UBQLN1, SMAD3, CDKN1A, FGB, YWHAZ, PLAUR, SERINC3, E2F1, PRKN, HSPB1, BCL2L12, PARK7, GDNF, STYXL1, CTH, ZSWIM2, CRADD, CSNK2A1, CYP1B1, JMY, NOC2L, NMT1, EYA3, AGT, HMGB2, SPATA2, HDAC1, CAPN1, DIABLO, SIRT1, CHMP4C, GPX4, SFRP2, PCGF2, PLAGL2, STRADB, AATF, CYCS, ZNF205, PPP1R15A, RTKN2, PAK5, IFNAR2, BCL2L2, POU4F1, CHMP4B, BNIP3L, NLRP3, CD5, DNAJA1, IRF2, WDR35, ATF3, RTL10, PRODH, PPP3R1, PARP2, NONO, TYK2, BRSK2, CX3CL1, BTK, CHMP6, RACK1, TERT, SIVA1, FASTK, IFI27L1, STK4, NLRP1, FADD, BAG6, SGMS1, CX3CR1, P4HB, HRAS, GATA4, NBN, KRT8, NKX3-1, GSDMD, PIH1D1, MELK, EDA2R, MLH1, PDK2, PMAIP1, TRAF2, IFNG, IFI6, AIFM1, SGPP1, GRINA, S100A8, SCN2A, PSMD10, ELANE, IFNGR1, CD3E, SFPQ, RPS6KB1, FASLG, DIDO1, TAF9, STK11, PTGIS, HMOX1, CASP10, SQSTM1, AIM2, CHAC1, YBX3, MAGEA3, IL20RA, ZNF622, P2RX4, IL18, DEPTOR, ABL1, S100A9, SKIL, GPER1, CREB3L1, PSME3, MAZ, INHBA, ACVR1, CFLAR, SFRP1, MDM2, DDX47, SCAF11, BIRC2, BCL2A1, CHEK2, PDIA3, ERBB3, IRF9, NCK1, SLC25A5, ZNF385B, G0S2, BCAP31, NGF, TRADD, CSNK2A2, PAK2, DELE1, ACKR3, SELENOS, IRF1, PHIP, PGAM5, SLC35F6, CD27, PIDD1, FGG, GGCT, YWHAH, CDKN2D, DNAJC10, MAP3K5, ING5, GLUD1, NR4A2, CHMP3, GSKIP, ATP2A3, FEM1B, CUL5, STAT4, EP300, CCK, MCL1, ZNF385A, PSEN1, FAIM2, BCL2L11, ACAA2, BCLAF1, PIK3R1, GSK3A, IFI27, PDCD5, ATP2A1, PPIA, NDUFS3, MMP9, COL2A1, VDAC3, ITPR1, HGF, PF4, GSK3B, CHCHD10, STAT5B, NFS1, ANXA6, CASP2, GZMB, HSPA1A, SH3RF1, PTPRC, MUC1, IL33, PDX1, ICAM1, MSX1, YWHAG, BLOC1S2, HYOU1, IL4, DDX3X, SRC, PYCARD, LGALS3, PPP1CA, RPS7, HIC1, ZDHHC3, INHBB, KDM1A, ITPRIP, PPP3CC, PTPN1, CUL2, RHOT2, BIK, BMP5, CASP6, PTPMT1, PIAS4, GSDME, KRT18, CRIP1, MLLT11, MAPK8, IL2, CDK1, CD14, DBH, DCC, SGPL1, HTRA2, SYVN1, UACA, FGFR1, IL19, RNF34, RPL26, SERPINE1, CASP4, E2F2, DEDD2, BID, SSTR3, IL6, UNC5B, MUL1, BCL3, DAB2IP, RPL11, IFNGR2, AEN, ENO1, NOD1, CHMP2A, RIPK3, SHARPIN, PRKDC, ARL6IP5, BAD, GSDMC, HNRNPK, HERPUD1, UBB, CIB1, SCRT2, BRCA1, PTTG1IP, SIAH2, PRELID1, STAT1, CASP1, IGF1, JUN, RNF186, SFN, YWHAQ, UBE2K, DPF2, EYA2, HIPK2, ITGA6, YWHAB, CASP5, EIF2AK2, IFNB1, PJVK, URI1, NACC2, CTTN, KITLG, BRCA2, NANOS3, TLR4, LRRK2, MAP2K5, ERO1A, NOS3, FAM162A, LGALS12, CDIP1, NGFR, TRAF5, CHMP5, MAEL
Column: Table_5.xlsx-deg-Table_S5_Differentially_expressed_ERS_genes_between_tumor_and_normal_tissues

Paper: PMC10948567
